Source: Rummagene, which extracts columns of genes from supplementary tables. Genes are given as human symbols even where the study used another organism, and not in the table's order.

Genes (14): STK26, CACNA1F, GRIPAP1, RAB39B, SSTR3, EBP, DDX3Y, LSM14B, DNAL4, SPIN3, ELK1, TPX2, SEPTIN6, SMIM10L2A
Column: elife-70779-fig8-data2.xlsx-Raw_enrichment_results-Unnamed_3060
Caption: of the adjusted p-value of each term. See also Figure 8—source data 1 and **Figure 8—source data 2**  Enrichment results of the genes in the consensus module (colored ‘turquoise’)

Genes (14): PPP1R3F, UTY, FGF13, ELFN2, HS6ST2, TMLHE, ZNF630, SPIN2B, TFE3, NPTXR, SS18L1, UPF3B, TBC1D25, XKR7
Column: elife-70779-fig8-data2.xlsx-Raw_enrichment_results-Unnamed_3061
Caption: of the adjusted p-value of each term. See also Figure 8—source data 1 and **Figure 8—source data 2**  Enrichment results of the genes in the consensus module (colored ‘turquoise’)

Genes (14): USP27X, TM9SF4, WDR13, RNF113A, FTSJ1, MCF2, GPC3, KDM5D, CBX6, ZXDB, SPRY3, HRH3, PDXP, CCDC120
Column: elife-70779-fig8-data2.xlsx-Raw_enrichment_results-Unnamed_3062
Caption: of the adjusted p-value of each term. See also Figure 8—source data 1 and **Figure 8—source data 2**  Enrichment results of the genes in the consensus module (colored ‘turquoise’)

Genes (13): RHOXF1, HPRT1, CABLES2, CLCN5, PCSK1N, WDR45, GCAT, PORCN, LDOC1, ARHGEF9, ZFY, CBX7, KIF3B
Column: elife-70779-fig8-data2.xlsx-Raw_enrichment_results-Unnamed_3063
Caption: of the adjusted p-value of each term. See also Figure 8—source data 1 and **Figure 8—source data 2**  Enrichment results of the genes in the consensus module (colored ‘turquoise’)

Genes (12): TMEM255A, GID8, SYNGR1, MAGEC3, GALR3, MAGIX, AMER1, PABIR2, EBP, SLC35A2, C20orf203, NUDT10
Column: elife-70779-fig8-data2.xlsx-Raw_enrichment_results-Unnamed_3064
Caption: of the adjusted p-value of each term. See also Figure 8—source data 1 and **Figure 8—source data 2**  Enrichment results of the genes in the consensus module (colored ‘turquoise’)

Genes (13): RTL8B, TBC1D25, DDX3Y, NUDT11, PIM2, C1GALT1C1, CHRNA4, ZC4H2, SYP, SLITRK4, ANKRD54, DNMT3B, MGAT3
Column: elife-70779-fig8-data2.xlsx-Raw_enrichment_results-Unnamed_3065
Caption: of the adjusted p-value of each term. See also Figure 8—source data 1 and **Figure 8—source data 2**  Enrichment results of the genes in the consensus module (colored ‘turquoise’)

Genes (13): ZC3H12B, GSPT2, GRIA3, EIF3L, KCNQ2, UTY, RTL8C, MIEF1, OTUD5, AFF2, WDR13, NECAB3, CACNA1F
Column: elife-70779-fig8-data2.xlsx-Raw_enrichment_results-Unnamed_3066
Caption: of the adjusted p-value of each term. See also Figure 8—source data 1 and **Figure 8—source data 2**  Enrichment results of the genes in the consensus module (colored ‘turquoise’)

Genes (13): SLC16A8, MAGED1, IDS, CACNA1I, MAP1LC3A, PPP1R3F, AR, SMIM10L2B, KCND1, TMSB4Y, PCSK1N, XIAP, EEF1A2
Column: elife-70779-fig8-data2.xlsx-Raw_enrichment_results-Unnamed_3067
Caption: of the adjusted p-value of each term. See also Figure 8—source data 1 and **Figure 8—source data 2**  Enrichment results of the genes in the consensus module (colored ‘turquoise’)

Genes (13): NLGN4Y, SLC35A2, STMN3, MAGED4B, PJA1, SMIM10L2A, DCAF12L2, ADSL, USP27X, GRIPAP1, GGT7, TMEM185A, BAIAP2L2
Column: elife-70779-fig8-data2.xlsx-Raw_enrichment_results-Unnamed_3068
Caption: of the adjusted p-value of each term. See also Figure 8—source data 1 and **Figure 8—source data 2**  Enrichment results of the genes in the consensus module (colored ‘turquoise’)

Genes (12): CLCN5, SMARCA1, MRTFA, DNAJC5, FAM156A, GSS, TFE3, PIM2, SLC9A6, NALF2, HSFX1, TMEM184B
Column: elife-70779-fig8-data2.xlsx-Raw_enrichment_results-Unnamed_3069
Caption: of the adjusted p-value of each term. See also Figure 8—source data 1 and **Figure 8—source data 2**  Enrichment results of the genes in the consensus module (colored ‘turquoise’)

Genes (12): ZNF512B, GPR173, NUDT10, SLC25A17, CD99L2, MMP24OS, OTUD5, KCNJ4, OCRL, DLG3, FGF13, CCDC120
Column: elife-70779-fig8-data2.xlsx-Raw_enrichment_results-Unnamed_3070
Caption: of the adjusted p-value of each term. See also Figure 8—source data 1 and **Figure 8—source data 2**  Enrichment results of the genes in the consensus module (colored ‘turquoise’)

Genes (12): TSPYL2, PRRG3, LDOC1, JOSD1, NUDT11, ZMYM3, UTP14A, MMP24, WDR45, SAMD10, ST13, KCND1
Column: elife-70779-fig8-data2.xlsx-Raw_enrichment_results-Unnamed_3071
Caption: of the adjusted p-value of each term. See also Figure 8—source data 1 and **Figure 8—source data 2**  Enrichment results of the genes in the consensus module (colored ‘turquoise’)

Genes (12): UQCC1, GRIPAP1, DNAL4, MAGED4B, GABRQ, SLC25A14, TCEA2, IQSEC2, MAGIX, MAGEC3, L3MBTL2, NONO
Column: elife-70779-fig8-data2.xlsx-Raw_enrichment_results-Unnamed_3072
Caption: of the adjusted p-value of each term. See also Figure 8—source data 1 and **Figure 8—source data 2**  Enrichment results of the genes in the consensus module (colored ‘turquoise’)

Genes (12): ARHGAP36, SLITRK4, NHSL2, FAM156A, NPTXR, TFE3, RANGAP1, SYP, SPAG4, FGD1, OPRL1, NSDHL
Column: elife-70779-fig8-data2.xlsx-Raw_enrichment_results-Unnamed_3073
Caption: of the adjusted p-value of each term. See also Figure 8—source data 1 and **Figure 8—source data 2**  Enrichment results of the genes in the consensus module (colored ‘turquoise’)

Genes (12): CACNA1F, ZC3H7B, STK26, RBM12, GPR173, AFF2, CCDC120, MAGED2, RTL5, CBX6, LOC102724200, PNMA3
Column: elife-70779-fig8-data2.xlsx-Raw_enrichment_results-Unnamed_3074
Caption: of the adjusted p-value of each term. See also Figure 8—source data 1 and **Figure 8—source data 2**  Enrichment results of the genes in the consensus module (colored ‘turquoise’)

Genes (12): TSPYL2, CITED1, TEF, PPP1R3F, WDR45, HS6ST2, CBX7, IDS, LOC102724594, TRO, PHF20, PNMA6A
Column: elife-70779-fig8-data2.xlsx-Raw_enrichment_results-Unnamed_3075
Caption: of the adjusted p-value of each term. See also Figure 8—source data 1 and **Figure 8—source data 2**  Enrichment results of the genes in the consensus module (colored ‘turquoise’)

Genes (12): TMEM185A, PABPC1L2B, MAGEH1, SYNGR1, MAGIX, RBM11, PNMA6F, EPB41L1, IQSEC2, CSDC2, GPC3, USP27X
Column: elife-70779-fig8-data2.xlsx-Raw_enrichment_results-Unnamed_3076
Caption: of the adjusted p-value of each term. See also Figure 8—source data 1 and **Figure 8—source data 2**  Enrichment results of the genes in the consensus module (colored ‘turquoise’)

Genes (12): ZFP92, HPRT1, MAMLD1, NRIP1, CLCN5, FGD1, SYP, MGAT3, DESI1, DLGAP4, USP51, PABPC1L2A
Column: elife-70779-fig8-data2.xlsx-Raw_enrichment_results-Unnamed_3077
Caption: of the adjusted p-value of each term. See also Figure 8—source data 1 and **Figure 8—source data 2**  Enrichment results of the genes in the consensus module (colored ‘turquoise’)

Genes (12): USP25, UBQLN2, PABIR2, CD99L2, CACNA1F, ATP2B3, MEI1, TRO, MIEF1, NAP1L2, NUDT10, NDRG3
Column: elife-70779-fig8-data2.xlsx-Raw_enrichment_results-Unnamed_3078
Caption: of the adjusted p-value of each term. See also Figure 8—source data 1 and **Figure 8—source data 2**  Enrichment results of the genes in the consensus module (colored ‘turquoise’)

Genes (13): NUDT11, SPIN3, DSN1, CHIC1, RTL8B, PPP1R3F, MAGEH1, GABRQ, SREBF2, PNCK, CHODL, ADSL, CACNA1I
Column: elife-70779-fig8-data2.xlsx-Raw_enrichment_results-Unnamed_3079
Caption: of the adjusted p-value of each term. See also Figure 8—source data 1 and **Figure 8—source data 2**  Enrichment results of the genes in the consensus module (colored ‘turquoise’)

Genes (13): SPIN2B, NSDHL, MRTFA, NCAM2, RTL8C, PDZD4, USP51, GSPT2, ADSL, TNFRSF13C, USP27X, SRC, SLC16A2
Column: elife-70779-fig8-data2.xlsx-Raw_enrichment_results-Unnamed_3080
Caption: of the adjusted p-value of each term. See also Figure 8—source data 1 and **Figure 8—source data 2**  Enrichment results of the genes in the consensus module (colored ‘turquoise’)

Genes (13): SMIM45, L1CAM, MAGED4B, BLCAP, SMIM10L2B, MCHR1, MRTFA, CLCN5, RLIM, ZXDB, APP, UBQLN2, PNMA3
Column: elife-70779-fig8-data2.xlsx-Raw_enrichment_results-Unnamed_3081
Caption: of the adjusted p-value of each term. See also Figure 8—source data 1 and **Figure 8—source data 2**  Enrichment results of the genes in the consensus module (colored ‘turquoise’)

Genes (13): NEXMIF, SEPTIN3, SPIN3, NUDT10, NNAT, SMIM10L2A, FAM156A, ARHGEF9, PNMA6A, DNASE1L1, MCHR1, ADAMTS5, SLC25A17
Column: elife-70779-fig8-data2.xlsx-Raw_enrichment_results-Unnamed_3082
Caption: of the adjusted p-value of each term. See also Figure 8—source data 1 and **Figure 8—source data 2**  Enrichment results of the genes in the consensus module (colored ‘turquoise’)

Genes (13): ST13, SLC25A17, TCF20, HEMK2, SPIN2B, ATP6AP1, SLC9A6, PNMA6F, AMER1, GPR173, NUDT11, VSTM2L, ZDHHC15
Column: elife-70779-fig8-data2.xlsx-Raw_enrichment_results-Unnamed_3083
Caption: of the adjusted p-value of each term. See also Figure 8—source data 1 and **Figure 8—source data 2**  Enrichment results of the genes in the consensus module (colored ‘turquoise’)

Genes (13): FGF13, DNAJB7, GDI1, RWDD2B, ZFP92, ST13, MAGEE2, TSPYL2, RRP7A, ZXDB, TTI1, GSPT2, ASB12
Column: elife-70779-fig8-data2.xlsx-Raw_enrichment_results-Unnamed_3084
Caption: of the adjusted p-value of each term. See also Figure 8—source data 1 and **Figure 8—source data 2**  Enrichment results of the genes in the consensus module (colored ‘turquoise’)

Genes (13): SLC32A1, CCT8, FGD1, ARHGEF9, PACSIN2, DNAJB7, ZC4H2, MAGEE1, L3MBTL2, ATP2B3, LDOC1, MAGED1, UBL4A
Column: elife-70779-fig8-data2.xlsx-Raw_enrichment_results-Unnamed_3085
Caption: of the adjusted p-value of each term. See also Figure 8—source data 1 and **Figure 8—source data 2**  Enrichment results of the genes in the consensus module (colored ‘turquoise’)

Genes (13): RANGAP1, ACTR5, MAGEC3, MAGED2, MAGED4B, AMER1, PNCK, GRIK1, TTLL1, ZC3H12B, L3MBTL2, G6PD, ATRX
Column: elife-70779-fig8-data2.xlsx-Raw_enrichment_results-Unnamed_3086
Caption: of the adjusted p-value of each term. See also Figure 8—source data 1 and **Figure 8—source data 2**  Enrichment results of the genes in the consensus module (colored ‘turquoise’)

Genes (13): ZC3H7B, PDZD4, ASB12, TRO, MCAT, PGK1, TIAM1, RANGAP1, PPP1R16B, FAM156A, SLITRK4, AR, IKBKG
Column: elife-70779-fig8-data2.xlsx-Raw_enrichment_results-Unnamed_3087
Caption: of the adjusted p-value of each term. See also Figure 8—source data 1 and **Figure 8—source data 2**  Enrichment results of the genes in the consensus module (colored ‘turquoise’)

Genes (13): GPR173, ZC3H7B, DKC1, L1CAM, HUNK, TEF, PJA1, SACK1D, TTLL12, ZC4H2, AFF2, MAGEH1, RPS6KA6
Column: elife-70779-fig8-data2.xlsx-Raw_enrichment_results-Unnamed_3088
Caption: of the adjusted p-value of each term. See also Figure 8—source data 1 and **Figure 8—source data 2**  Enrichment results of the genes in the consensus module (colored ‘turquoise’)

Genes (13): HDX, TOP1, MIS18A, ZC3H12B, IDS, MPPED1, NALF2, TEF, DNASE1L1, TSPYL2, USP51, CSDC2, MPP1
Column: elife-70779-fig8-data2.xlsx-Raw_enrichment_results-Unnamed_3089
Caption: of the adjusted p-value of each term. See also Figure 8—source data 1 and **Figure 8—source data 2**  Enrichment results of the genes in the consensus module (colored ‘turquoise’)

Genes (13): PTPRT, ATP6AP1, BRCC3, URB1, TMEM185A, IQSEC2, SULT4A1, UBQLN2, DESI1, APOOL, DLG3, CSDC2, AR
Column: elife-70779-fig8-data2.xlsx-Raw_enrichment_results-Unnamed_3090
Caption: of the adjusted p-value of each term. See also Figure 8—source data 1 and **Figure 8—source data 2**  Enrichment results of the genes in the consensus module (colored ‘turquoise’)

Genes (12): RAB39B, GDI1, WNK3, SPIN3, PJA1, MEI1, TCP10L, ZNF711, PNPLA5, SRSF6, ZMYM3, CD99L2
Column: elife-70779-fig8-data2.xlsx-Raw_enrichment_results-Unnamed_3091
Caption: of the adjusted p-value of each term. See also Figure 8—source data 1 and **Figure 8—source data 2**  Enrichment results of the genes in the consensus module (colored ‘turquoise’)

Genes (12): TMLHE, L3MBTL1, NONO, SYNJ1, SREBF2, PNPLA3, PRRG3, NAP1L3, NALF2, SPIN2B, UBL4A, FGD1
Column: elife-70779-fig8-data2.xlsx-Raw_enrichment_results-Unnamed_3092
Caption: of the adjusted p-value of each term. See also Figure 8—source data 1 and **Figure 8—source data 2**  Enrichment results of the genes in the consensus module (colored ‘turquoise’)

Genes (12): TOX2, DLG3, FAM133A, GABRQ, G6PD, MAGED2, TNFRSF13C, SAMM50, NHSL2, SPRY3, ZXDB, IFNAR1
Column: elife-70779-fig8-data2.xlsx-Raw_enrichment_results-Unnamed_3093
Caption: of the adjusted p-value of each term. See also Figure 8—source data 1 and **Figure 8—source data 2**  Enrichment results of the genes in the consensus module (colored ‘turquoise’)

Genes (12): GDAP1L1, RTL5, PARVB, NSDHL, IKBKG, ZMYM3, DNAJC28, TRO, ZFY, ARHGEF9, DIAPH2, SMIM45
Column: elife-70779-fig8-data2.xlsx-Raw_enrichment_results-Unnamed_3094
Caption: of the adjusted p-value of each term. See also Figure 8—source data 1 and **Figure 8—source data 2**  Enrichment results of the genes in the consensus module (colored ‘turquoise’)

Genes (11): GART, PNMA3, CITED1, SHISAL1, PCDH19, FITM2, SEPTIN3, NONO, MAGEH1, DKC1, AMER1
Column: elife-70779-fig8-data2.xlsx-Raw_enrichment_results-Unnamed_3095
Caption: of the adjusted p-value of each term. See also Figure 8—source data 1 and **Figure 8—source data 2**  Enrichment results of the genes in the consensus module (colored ‘turquoise’)

Genes (12): UTY, MPP1, PABPC1L2B, USP51, TCF20, CSTF2, RTL6, NHSL2, SLC5A3, TTPAL, ASB12, PNMA6A
Column: elife-70779-fig8-data2.xlsx-Raw_enrichment_results-Unnamed_3096
Caption: of the adjusted p-value of each term. See also Figure 8—source data 1 and **Figure 8—source data 2**  Enrichment results of the genes in the consensus module (colored ‘turquoise’)

Genes (12): ZC4H2, NUP50, KCNE2, SPIN3, TRMT2B, SERINC3, RRP7A, PNMA6F, PABPC1L2A, RTL5, TMSB4Y, BRCC3
Column: elife-70779-fig8-data2.xlsx-Raw_enrichment_results-Unnamed_3097
Caption: of the adjusted p-value of each term. See also Figure 8—source data 1 and **Figure 8—source data 2**  Enrichment results of the genes in the consensus module (colored ‘turquoise’)

Genes (12): SPIN2B, PKIG, RAB39B, SIRAL2, CITED1, PACSIN2, DOP1B, NLGN4Y, ZC3H12B, NAP1L2, TMEM35A, ZFP92
Column: elife-70779-fig8-data2.xlsx-Raw_enrichment_results-Unnamed_3098
Caption: of the adjusted p-value of each term. See also Figure 8—source data 1 and **Figure 8—source data 2**  Enrichment results of the genes in the consensus module (colored ‘turquoise’)

Genes (12): ATP2B3, GTSE1, CHAF1B, TMLHE, CHIC1, PABPC1L2B, KDM5D, TTLL1, AR, DRP2, FAAH2, KCNK15
Column: elife-70779-fig8-data2.xlsx-Raw_enrichment_results-Unnamed_3099
Caption: of the adjusted p-value of each term. See also Figure 8—source data 1 and **Figure 8—source data 2**  Enrichment results of the genes in the consensus module (colored ‘turquoise’)

Genes (11): CERK, ZXDB, SIM2, PNCK, PABPC1L2A, MCAT, PJA1, RIMS4, SPRY3, TIMM8A, SLC16A2
Column: elife-70779-fig8-data2.xlsx-Raw_enrichment_results-Unnamed_3100
Caption: of the adjusted p-value of each term. See also Figure 8—source data 1 and **Figure 8—source data 2**  Enrichment results of the genes in the consensus module (colored ‘turquoise’)

Genes (11): ZFY, RLIM, YWHAB, TBC1D22A, NAP1L2, TTLL12, PDZD4, ARMCX1, ARHGEF9, NALF2, HLCS
Column: elife-70779-fig8-data2.xlsx-Raw_enrichment_results-Unnamed_3101
Caption: of the adjusted p-value of each term. See also Figure 8—source data 1 and **Figure 8—source data 2**  Enrichment results of the genes in the consensus module (colored ‘turquoise’)

Genes (10): L1CAM, DLG3, TTC3, ARMCX2, AMER1, MPPED1, TOMM34, CHIC1, NEXMIF, TAFA5
Column: elife-70779-fig8-data2.xlsx-Raw_enrichment_results-Unnamed_3102
Caption: of the adjusted p-value of each term. See also Figure 8—source data 1 and **Figure 8—source data 2**  Enrichment results of the genes in the consensus module (colored ‘turquoise’)

Genes (11): SULT4A1, ALG12, DDX3Y, DYRK1A, ZMYM3, KCNS1, DNASE1L1, BEX5, ZDHHC15, SLC16A2, ASB12
Column: elife-70779-fig8-data2.xlsx-Raw_enrichment_results-Unnamed_3103
Caption: of the adjusted p-value of each term. See also Figure 8—source data 1 and **Figure 8—source data 2**  Enrichment results of the genes in the consensus module (colored ‘turquoise’)

Genes (11): KCNJ6, MAGEE2, ZC4H2, NONO, SYS1, PNPLA5, TMSB4Y, RLIM, TMSB15A, MOV10L1, ATP6AP1
Column: elife-70779-fig8-data2.xlsx-Raw_enrichment_results-Unnamed_3104
Caption: of the adjusted p-value of each term. See also Figure 8—source data 1 and **Figure 8—source data 2**  Enrichment results of the genes in the consensus module (colored ‘turquoise’)

Genes (11): PANX2, PIGT, ZC3H12B, GDI1, B3GALT5, NEXMIF, PNPLA3, NHSL2, ARMCX5, NLGN4Y, MAGEE1
Column: elife-70779-fig8-data2.xlsx-Raw_enrichment_results-Unnamed_3105
Caption: of the adjusted p-value of each term. See also Figure 8—source data 1 and **Figure 8—source data 2**  Enrichment results of the genes in the consensus module (colored ‘turquoise’)

Genes (11): ZDHHC15, ATRX, DENND6B, GPRASP1, IGSF5, SAMM50, KDM5D, RTL5, UBL4A, AR, WFDC2
Column: elife-70779-fig8-data2.xlsx-Raw_enrichment_results-Unnamed_3106
Caption: of the adjusted p-value of each term. See also Figure 8—source data 1 and **Figure 8—source data 2**  Enrichment results of the genes in the consensus module (colored ‘turquoise’)

Genes (10): ACOT8, PARVB, CITED1, PJA1, GPRASP2, PCP4, PGK1, MAGEE2, G6PD, PPP6R2
Column: elife-70779-fig8-data2.xlsx-Raw_enrichment_results-Unnamed_3107
Caption: of the adjusted p-value of each term. See also Figure 8—source data 1 and **Figure 8—source data 2**  Enrichment results of the genes in the consensus module (colored ‘turquoise’)

Genes (10): SHISAL1, MAGEE1, IKBKG, PRDM15, SBF1, GPRASP3, NALF2, RPS6KA6, ZSWIM3, PABPC1L2B
Column: elife-70779-fig8-data2.xlsx-Raw_enrichment_results-Unnamed_3108
Caption: of the adjusted p-value of each term. See also Figure 8—source data 1 and **Figure 8—source data 2**  Enrichment results of the genes in the consensus module (colored ‘turquoise’)

Genes (10): HDX, DLG3, TFF3, BEX1, MAPK8IP2, CTSA, ATRX, DKC1, RTL6, PABPC1L2A
Column: elife-70779-fig8-data2.xlsx-Raw_enrichment_results-Unnamed_3109
Caption: of the adjusted p-value of each term. See also Figure 8—source data 1 and **Figure 8—source data 2**  Enrichment results of the genes in the consensus module (colored ‘turquoise’)

Genes (10): PGK1, APOOL, MPP1, ZNF335, SLC37A1, ZMYM3, CHIC1, SHANK3, RAB9B, NUP50
Column: elife-70779-fig8-data2.xlsx-Raw_enrichment_results-Unnamed_3110
Caption: of the adjusted p-value of each term. See also Figure 8—source data 1 and **Figure 8—source data 2**  Enrichment results of the genes in the consensus module (colored ‘turquoise’)

Genes (10): NONO, ZNF711, ZCCHC18, WDR4, PLCXD1, SLC16A2, SIRAL2, BRCC3, RPS6KA6, SLC12A5
Column: elife-70779-fig8-data2.xlsx-Raw_enrichment_results-Unnamed_3111
Caption: of the adjusted p-value of each term. See also Figure 8—source data 1 and **Figure 8—source data 2**  Enrichment results of the genes in the consensus module (colored ‘turquoise’)

Genes (10): HDX, ASMTL, PWWP3B, PKNOX1, RAB39B, RLIM, NHSL2, CDH22, CHM, GTSE1
Column: elife-70779-fig8-data2.xlsx-Raw_enrichment_results-Unnamed_3112
Caption: of the adjusted p-value of each term. See also Figure 8—source data 1 and **Figure 8—source data 2**  Enrichment results of the genes in the consensus module (colored ‘turquoise’)

Genes (10): TP53RK, RADX, ASMT, TMLHE, NEXMIF, CERK, U2AF1, APOOL, NAP1L3, RTL5
Column: elife-70779-fig8-data2.xlsx-Raw_enrichment_results-Unnamed_3113
Caption: of the adjusted p-value of each term. See also Figure 8—source data 1 and **Figure 8—source data 2**  Enrichment results of the genes in the consensus module (colored ‘turquoise’)

Genes (10): RNF128, ZNF711, TBC1D22A, SULF2, CITED1, RRP1B, FAM133A, ZDHHC15, ARSL, SPRY3
Column: elife-70779-fig8-data2.xlsx-Raw_enrichment_results-Unnamed_3114
Caption: of the adjusted p-value of each term. See also Figure 8—source data 1 and **Figure 8—source data 2**  Enrichment results of the genes in the consensus module (colored ‘turquoise’)

Genes (10): TAFA5, PDXK, KCNB1, ZFY, MAGEE2, TBC1D8B, CHM, PABPC1L2B, NLGN4X, DIAPH2
Column: elife-70779-fig8-data2.xlsx-Raw_enrichment_results-Unnamed_3115
Caption: of the adjusted p-value of each term. See also Figure 8—source data 1 and **Figure 8—source data 2**  Enrichment results of the genes in the consensus module (colored ‘turquoise’)

Genes (9): PCDH19, FRMPD3, MAGEE1, PABPC1L2A, PTGIS, ALG12, STS, NAP1L3, GATD3
Column: elife-70779-fig8-data2.xlsx-Raw_enrichment_results-Unnamed_3116
Caption: of the adjusted p-value of each term. See also Figure 8—source data 1 and **Figure 8—source data 2**  Enrichment results of the genes in the consensus module (colored ‘turquoise’)

Genes (10): MOV10L1, TRMT2B, NAP1L2, SHROOM2, B4GALT5, PRPS1, AIRE, ATRX, DDX3Y, FAM133A
Column: elife-70779-fig8-data2.xlsx-Raw_enrichment_results-Unnamed_3117
Caption: of the adjusted p-value of each term. See also Figure 8—source data 1 and **Figure 8—source data 2**  Enrichment results of the genes in the consensus module (colored ‘turquoise’)

Genes (10): PGK1, CLCN4, SPATA2, TMSB4Y, DIAPH2, PANX2, CFAP410, TMEM35A, CHIC1, TSC22D3
Column: elife-70779-fig8-data2.xlsx-Raw_enrichment_results-Unnamed_3118
Caption: of the adjusted p-value of each term. See also Figure 8—source data 1 and **Figure 8—source data 2**  Enrichment results of the genes in the consensus module (colored ‘turquoise’)

Genes (10): TRPM2, SLC16A2, NLGN4Y, PCDH19, HCCS, DENND6B, RPS6KA6, BCAS4, ACSL4, TIMM8A
Column: elife-70779-fig8-data2.xlsx-Raw_enrichment_results-Unnamed_3119
Caption: of the adjusted p-value of each term. See also Figure 8—source data 1 and **Figure 8—source data 2**  Enrichment results of the genes in the consensus module (colored ‘turquoise’)

Genes (9): SUMO3, PPP6R2, GLA, CSTF2, PAK3, MSL3, RLIM, HDX, ADNP
Column: elife-70779-fig8-data2.xlsx-Raw_enrichment_results-Unnamed_3120
Caption: of the adjusted p-value of each term. See also Figure 8—source data 1 and **Figure 8—source data 2**  Enrichment results of the genes in the consensus module (colored ‘turquoise’)

Genes (9): SBF1, APOOL, DCX, SLX9, ARMCX3, MOCS3, NEXMIF, FRMPD4, TRMT2B
Column: elife-70779-fig8-data2.xlsx-Raw_enrichment_results-Unnamed_3121
Caption: of the adjusted p-value of each term. See also Figure 8—source data 1 and **Figure 8—source data 2**  Enrichment results of the genes in the consensus module (colored ‘turquoise’)

Genes (9): TIMM8A, ZDHHC15, TRPC5, ADARB1, TRAPPC2, MAPK8IP2, ARMCX2, ZNF711, KCNG1
Column: elife-70779-fig8-data2.xlsx-Raw_enrichment_results-Unnamed_3122
Caption: of the adjusted p-value of each term. See also Figure 8—source data 1 and **Figure 8—source data 2**  Enrichment results of the genes in the consensus module (colored ‘turquoise’)

Genes (9): AP1S2, SHANK3, MAGEE1, ATP9A, HTR2C, GLA, BEX5, PCBP3, NAP1L3
Column: elife-70779-fig8-data2.xlsx-Raw_enrichment_results-Unnamed_3123
Caption: of the adjusted p-value of each term. See also Figure 8—source data 1 and **Figure 8—source data 2**  Enrichment results of the genes in the consensus module (colored ‘turquoise’)

Genes (10): PLCXD1, ARMCX1, KLHL13, COL6A1, ATRX, DIAPH2, SYAP1, ZFP64, ACR, TMSB15A
Column: elife-70779-fig8-data2.xlsx-Raw_enrichment_results-Unnamed_3124
Caption: of the adjusted p-value of each term. See also Figure 8—source data 1 and **Figure 8—source data 2**  Enrichment results of the genes in the consensus module (colored ‘turquoise’)

Genes (10): RBBP7, FTCD, PCDH19, ASMTL, WDR44, ARMCX5, PLCXD1, ARMCX3, PGK1, TSHZ2
Column: elife-70779-fig8-data2.xlsx-Raw_enrichment_results-Unnamed_3125
Caption: of the adjusted p-value of each term. See also Figure 8—source data 1 and **Figure 8—source data 2**  Enrichment results of the genes in the consensus module (colored ‘turquoise’)

Genes (10): REPS2, SPATC1L, GPRASP1, CYP24A1, ARMCX2, RPS6KA6, ZCCHC12, ASMT, CSTF2, ASMTL
Column: elife-70779-fig8-data2.xlsx-Raw_enrichment_results-Unnamed_3126
Caption: of the adjusted p-value of each term. See also Figure 8—source data 1 and **Figure 8—source data 2**  Enrichment results of the genes in the consensus module (colored ‘turquoise’)

Genes (10): NHS, GPRASP2, HDX, BEX5, ASMT, PCNT, ARSL, TRMT2B, DOK5, PGRMC1
Column: elife-70779-fig8-data2.xlsx-Raw_enrichment_results-Unnamed_3127
Caption: of the adjusted p-value of each term. See also Figure 8—source data 1 and **Figure 8—source data 2**  Enrichment results of the genes in the consensus module (colored ‘turquoise’)

Genes (10): RAI2, GPRASP3, APOOL, TMSB15A, CBLN4, STEEP1, ARSL, ARSF, IL17RA, TMEM35A
Column: elife-70779-fig8-data2.xlsx-Raw_enrichment_results-Unnamed_3128
Caption: of the adjusted p-value of each term. See also Figure 8—source data 1 and **Figure 8—source data 2**  Enrichment results of the genes in the consensus module (colored ‘turquoise’)

Genes (10): NKRF, TIMM8A, SCML2, BEX1, NLGN4X, ARMCX5, ZNF711, TMEM121B, AURKA, ARSF
Column: elife-70779-fig8-data2.xlsx-Raw_enrichment_results-Unnamed_3129
Caption: of the adjusted p-value of each term. See also Figure 8—source data 1 and **Figure 8—source data 2**  Enrichment results of the genes in the consensus module (colored ‘turquoise’)

Genes (10): SEPTIN6, PEX26, CSTF1, RAB40A, STS, GLA, CHM, NLGN4X, GPRASP1, CDKL5
Column: elife-70779-fig8-data2.xlsx-Raw_enrichment_results-Unnamed_3130
Caption: of the adjusted p-value of each term. See also Figure 8—source data 1 and **Figure 8—source data 2**  Enrichment results of the genes in the consensus module (colored ‘turquoise’)

Genes (10): UPF3B, GPRASP2, TUBA8, FAM209B, RS1, SHROOM2, TCEAL1, NAP1L3, STS, ARMCX1
Column: elife-70779-fig8-data2.xlsx-Raw_enrichment_results-Unnamed_3131
Caption: of the adjusted p-value of each term. See also Figure 8—source data 1 and **Figure 8—source data 2**  Enrichment results of the genes in the consensus module (colored ‘turquoise’)

Genes (10): FAM133A, TMEM191B, CLCN4, ARMCX3, RNF113A, GPRASP3, RAE1, PPEF1, RAB9B, SHROOM2
Column: elife-70779-fig8-data2.xlsx-Raw_enrichment_results-Unnamed_3132
Caption: of the adjusted p-value of each term. See also Figure 8—source data 1 and **Figure 8—source data 2**  Enrichment results of the genes in the consensus module (colored ‘turquoise’)

Genes (10): ARMCX2, ZCCHC18, HCCS, PDHA1, CLCN4, DIAPH2, RHOXF1, PMEPA1, DGCR6, BEX1
Column: elife-70779-fig8-data2.xlsx-Raw_enrichment_results-Unnamed_3133
Caption: of the adjusted p-value of each term. See also Figure 8—source data 1 and **Figure 8—source data 2**  Enrichment results of the genes in the consensus module (colored ‘turquoise’)

Genes (9): MSL3, TCEAL1, RAB22A, TMEM255A, PWWP3B, PCDH19, HCCS, DGCR2, SH3KBP1
Column: elife-70779-fig8-data2.xlsx-Raw_enrichment_results-Unnamed_3134
Caption: of the adjusted p-value of each term. See also Figure 8—source data 1 and **Figure 8—source data 2**  Enrichment results of the genes in the consensus module (colored ‘turquoise’)

Genes (10): BEX5, VAPB, RADX, CLTCL1, MAP7D2, C1GALT1C1, MSL3, FRMPD4, RAB9B, TRMT2B
Column: elife-70779-fig8-data2.xlsx-Raw_enrichment_results-Unnamed_3135
Caption: of the adjusted p-value of each term. See also Figure 8—source data 1 and **Figure 8—source data 2**  Enrichment results of the genes in the consensus module (colored ‘turquoise’)

Genes (10): SEPTIN5, GNAS, PRPS2, ZCCHC18, EIF1AX, FRMPD4, RNF128, TMSB15A, TMEM35A, GRIA3
Column: elife-70779-fig8-data2.xlsx-Raw_enrichment_results-Unnamed_3136
Caption: of the adjusted p-value of each term. See also Figure 8—source data 1 and **Figure 8—source data 2**  Enrichment results of the genes in the consensus module (colored ‘turquoise’)

Genes (10): GPRASP1, RADX, TRAPPC2, XIAP, PRPS2, EDN3, RPS6KA3, TBC1D8B, GNB1L, DRP2
Column: elife-70779-fig8-data2.xlsx-Raw_enrichment_results-Unnamed_3137
Caption: of the adjusted p-value of each term. See also Figure 8—source data 1 and **Figure 8—source data 2**  Enrichment results of the genes in the consensus module (colored ‘turquoise’)

Genes (10): TRAPPC2, TSC22D3, GLRA2, CNKSR2, RTL10, GPRASP2, DCAF12L2, LSM14B, RNF128, TIMM8A
Column: elife-70779-fig8-data2.xlsx-Raw_enrichment_results-Unnamed_3138
Caption: of the adjusted p-value of each term. See also Figure 8—source data 1 and **Figure 8—source data 2**  Enrichment results of the genes in the consensus module (colored ‘turquoise’)

Genes (10): GLA, GPRASP3, SS18L1, GLRA2, ACSL4, ARVCF, TBC1D8B, SMARCA1, AP1S2, KLHL34
Column: elife-70779-fig8-data2.xlsx-Raw_enrichment_results-Unnamed_3139
Caption: of the adjusted p-value of each term. See also Figure 8—source data 1 and **Figure 8—source data 2**  Enrichment results of the genes in the consensus module (colored ‘turquoise’)

Genes (10): MBTPS2, ARMCX1, HRH3, OCRL, PAK3, AP1S2, BEX1, FRMPD3, SYAP1, TANGO2
Column: elife-70779-fig8-data2.xlsx-Raw_enrichment_results-Unnamed_3140
Caption: of the adjusted p-value of each term. See also Figure 8—source data 1 and **Figure 8—source data 2**  Enrichment results of the genes in the consensus module (colored ‘turquoise’)

Paper: PMC9005191 (part 162 of 167)
